Paper: PMC3153161
Gene lists read by software from the paper's tables and supplementary files (Rummagene). Names were converted to human gene symbols, whatever the organism studied; row order is not kept.

Column: cin-10-2011-185.nxml--Gene_name_symbol
Caption: The results of genes containing SNPs replicated in multiple independent GWAS are presented in **Table 2**  List of genes containing significantly associated (P ≤ 0.05) SNPs replicated in multiple independent GWAS studies, and the P-values estimated using gene expression data derived from the Caucasian (EU), Asian and ER+ and ER− EU populationCASP8ESR1FGFR2LSP1STXBP4TGFB1TOX3ADH1BSORBS1ICAM5RB1RNF146IGFBP3CDKN1ACDKN1BCDKN2ALOC643714EHMT1SOD2CCND1HCN1CCNE1RAD51L1
Genes (22): IGFBP3, RAD51B, CASP8, EHMT1, LSP1, SOD2, CCNE1, HCN1, TOX3, STXBP4, ADH1B, CDKN1B, RB1, RNF146, CDKN2A, TGFB1, CDKN1A, ICAM5, CCND1, FGFR2, SORBS1, ESR1
